Source: Rummagene, which extracts columns of genes from supplementary tables. Genes are given as human symbols even where the study used another organism, and not in the table's order.

Genes (10): CTSL, DCN, HOXA5, IL32, KLRB1, MMP8, PDX1, SIGLEC11, SIGLEC15, TBX3
Column: 41598_2020_Article_59523.nxml--mRNA_Gene_ID
Caption: expressed mRNAs, piRNAs, and five tRNAs in different serum samples are listed in Tables **1**  RNA representation in serum derived exosomes. Transcripts organized by RNA types, mRNA, (1) piRNA (2) and tRNA (3). For each differentially expressed RNAs (FDR < 0.05), gene fold changes between groups are depicted. Raw data pertained to these different RNA types are shown in the supplementary excel fileMMP8TBX3PDX1CTSLSIGLEC15IL32SIGLEC11DCNHOXA5KLRB1

Paper: PMC7028741
